Gene lists read by software from the paper's tables and supplementary files (Rummagene). Names were converted to human gene symbols, whatever the organism studied; row order is not kept.

Genes (8): AGO2, ATF5, EPHX1, FKTN, FLACC1, RNF182, SAMHD1, SLC2A13
Column: 12864_2017_3689_MOESM7_ESM.xlsx-elegans_briggsae_virus_DEGs-human_ortholog
Caption: N2 or rde-1 or both (union of N2 and rde-1 viral infection induced DEGs), 19**7**  Summary of Orsay virus DEGs in C. elegans that have C. briggsae orthologs DEGs by Santeuil virus infection. (XLSX 20 kb)

Paper: PMC5392922
